Paper: PMC9321221
Gene lists read by software from the paper's tables and supplementary files (Rummagene). Names were converted to human gene symbols, whatever the organism studied; row order is not kept.

Column: ijms-23-08034.nxml--Name
Caption: CCAAT-box, and TATA-box. The relative positions of the predicted putative TFBSs are listed in **Table 1**  Summary of the relative location of the predicted putative TFBS in the zip10, zip13, and zip14 promoters. “None” indicates that there were no predicted corresponding TFBS by setting a threshold of 0.85 in MatInspestor and a threshold of 9 in JasparMREPPARα:RXRFOXO4FOXO6SREBPCREB1AP1ZEB1RREB1SP1KLF4STAT3STAT5a:STAT5bSTAT6CEBPαATF4CCAAT-boxTATA-box
Genes (11): ATF4, CREB1, FOXO4, FOXO6, JUN, KLF4, RREB1, SP1, STAT3, STAT6, ZEB1
